Paper: PMC7643251
Source: Rummagene, which extracts columns of genes from supplementary tables. Genes are given as human symbols even where the study used another organism, and not in the table's order.

Column: ao0c04092.nxml--antigen
Caption: 8 min. Cells were stained with the following mixture of antibodies, as depicted in **Table 1**  List of CyTOF Antibodies Used for the ExperimentsaCD20BiotinCD45CD56CD14CD66bCD16CD8CD3HLA-DRCD4
Genes (6): CD14, CD4, CD8A, CEACAM8, NCAM1, PTPRC
